Paper: PMC11706163
Source: Rummagene, which extracts columns of genes from supplementary tables. Genes are given as human symbols even where the study used another organism, and not in the table's order.

Column: 40001_2024_Article_2245.nxml-Table_2-Gene_symbol
Genes (31): FN1, SCN2A, CA2, VWF, COL3A1, PRDX2, CKM, F13A1, HSPG2, CA1, COL1A2, BLVRB, FGG, FGA, FOLR1, GSTP1, TNXB, NUCB1, LTF, PARVB, MERTK, KRT10, COL1A1, FGL1, FGB, HBB, GLUL, CORO1C, VASP, CAP1, COLEC11
